Source: Rummagene, which extracts columns of genes from supplementary tables. Genes are given as human symbols even where the study used another organism, and not in the table's order.

Genes (7): CD34 CD4 CD44 CD5 CD8A CR2 PTPRC
Column: vetsci-09-00184.nxml--Target
Caption: published protocols [5], with a multi-color approach, using antibodies from the list shown in **Table 1**  Antibodies used for flow cytometric immunophenotyping of suspected canine lymphoma samplesCD45CD44CD3CD5CD4CD8CD21CD34

Paper: PMC9032799
